Paper: PMC12032576
Gene lists read by software from the paper's tables and supplementary files (Rummagene). Names were converted to human gene symbols, whatever the organism studied; row order is not kept.

Column: oyaf078_suppl_supplementary_tables_s1-s2_figures_s1-s3.docx-0-Unnamed_0
Genes (24): BRAF, CDH1, CTNNB1, DAXX, EGFR, FBXW7, H3C11, H3C2, HLA-A, IGF1R, KDM5C, KEAP1, KMT2D, MAP2K1, PBRM1, PIK3CA, RB1, RBM10, RUNX1, SETD2, SMARCA4, SOX17, STK11, TP53

Column: oyaf078_suppl_supplementary_tables_s1-s2_figures_s1-s3.docx-1-Unnamed_1
Genes (7): BAP1, BRAF, CTNNB1, PBRM1, PIK3CA, TP53, VHL
